Paper: PMC9035423
Gene lists read by software from the paper's tables and supplementary files (Rummagene). Names were converted to human gene symbols, whatever the organism studied; row order is not kept.

Column: 441_2021_3569_MOESM1_ESM.docx-0-Gene
Caption: Düren, Germany following the manufacturer’s instructions. Subsequently, RNA concentration was measured in a NanoDrop **1**  Supplementary file1 (DOCX 14 KB)
Genes (10): CYP19A1 FSHR LDHA LHCGR PTX3 RGS2 RPLP0 SLC16A1 SLC16A7 VNN2
